Paper: PMC10766274
Source: Rummagene, which extracts columns of genes from supplementary tables. Genes are given as human symbols even where the study used another organism, and not in the table's order.

Column: medi-103-e36631.nxml--Marker
Caption: intrinsically linked to various tumorigenesis processes, including proliferation, invasion, metastasis, and immune evasion (Table **2**)  The genomic insights, and metabolomics insights, proteomic and post-translational modification insights in IMPCPRDM16IGSF9ALDH2BC-1514GLUT1SREBF1CDKsRSKsPKAPKCPRMT1
Genes (7): PRMT1, PRRT2, PRDM16, IGSF9, ALDH2, SLC2A1, SREBF1
